Paper: PMC5929420
Gene lists read by software from the paper's tables and supplementary files (Rummagene). Names were converted to human gene symbols, whatever the organism studied; row order is not kept.

Column: oncotarget-09-19716-s004.xlsx-GENES-DESCRIPTION
Caption: Metabolic Reactions (HMR) database [37]. The model is presented in Excel format in the **Supplementary File 3**
Genes (14): ACY1 GALNT15 GALNT16 GALNT18 GGACT HELZ2 NDUFAF5 NT5C3B OARD1 PI4K2A PLPPR2 SLC51B TRMT10A TRMT10B
